Source: Rummagene, which extracts columns of genes from supplementary tables. Genes are given as human symbols even where the study used another organism, and not in the table's order.

Genes (391): SLC37A4, OPRL1, PPP1R1A, PTPN3, GPR107, SYT15B, ANKEF1, UBXN2B, ARHGEF25, RPUSD4, FLOT2, ZNF215, DACT3, CACNA1H, BRI3BP, MLLT1, U2AF1, CLEC4G, ZNF430, CSNK2A1, ZNF25, UBE2D1, RASL10A, ABTB3, PARP6, VPS51, DSN1, GTPBP3, TRAPPC6B, CORO1C, SH3GL2, KCNN1, ASB6, IPO4, GNAO1, PUS7L, CSTF2T, RPH3A, ST8SIA5, CD82, SPRN, CAPN5, TTLL1, SYT5, C2CD5, BAIAP2, INTS5, INIP, PSD, AMBRA1, UBXN6, LMO7, TMEM229B, EARS2, SEL1L, KAZALD1, RPRML, GJD2, GPRASP1, GRIN2A, RBFA, DLG4, ZNF286A, PACSIN2, GOT1, MAPK8IP3, ANO4, WASHC2C, BAIAP2L2, ANKS1B, WIPF2, SCAF1, CDT1, DEGS2, PRNP, PUS1, ENO2, RRAD, ADAM12, RNF152, NUDT15, CFAP119, KRABD4, SMIM45, WSB2, RSPO4, ARHGEF17, TIRAP, SLC9A5, ANKRD52, SORL1, TMEM243, ZDHHC2, KIF11, UBL4A, BTBD10, EIF1AD, TACC2, GVQW3, CASK, MRPL42, ALG12, PDZD4, MN1, CPT1C, MEAK7, RAB40C, GGNBP2, CCND2, KIF12, MAP3K14, KICS2, SPRED1, TTC39C, RELCH, SHF, POLR3F, TP53BP1, EBP, POLR2A, KCNT1, RAD23A, NKX6-3, TMEM191C, TBCD, GARIN5A, ZSWIM4, NCBP1, KCNMB4, GDI1, CATSPERG, ZNF470, KCNMA1, AP1B1, TUBB3, ARIH1, BTBD6, DGKI, MAP1LC3A, NAPA, GABRA3, NSMF, NAB2, TMUB2, CDR2, KCNA4, MC4R, GPRASP2, KLF5, LIN7B, YPEL4, CDIP1, TLE6, ZNF570, PLPP6, SEH1L, MMP24OS, MED9, OTUD5, HERC1, CTSA, FBXO34, LAPTM4B, ARMH4, SCG5, VGF, CLCN4, ZNF597, DRG2, SIAE, GSKIP, RNFT2, LIAT1, SLC26A11, PITPNM2, GINS1, CMAS, INCENP, TRUB2, BICD1, NRG4, CD274, WSCD2, STRN4, CHGA, FBH1, STAU2, NEUROD2, RNASEH2B, BCL2L10, IFITM10, RAD51, ADGRA1, CTR9, NEIL2, UBE2G1, MYO5B, USP25, TMEM74, GCH1, NAPG, COX11, MAP6, B3GNT4, ADISSP, FAM163B, PRPH, SMARCD3, ARCN1, PDXDC1, RAP2A, THYN1, MCMDC2, KLHL13, EXOSC6, RNPS1, AP1S2, B3GAT1, EVL, GAD2, ATRNL1, ARSG, MOCOS, ANAPC7, RRP7A, PCDH8, LRRC20, TOR1A, AFG3L2, SMARCA2, CYB561, GRINA, FMNL1, GPR137C, SNURF, GNB3, HSDL1, AHNAK2, EDC4, QTGAL, SMPD3, NAGPA, NUDT4, ARFIP2, MAPK8, CYP26A1, ARPP19, MARK4, SMARCD1, ZNF304, PFAS, PNMA8C, MSL3, TBC1D31, DIPK1B, AMER1, SRRM4, DIAPH2, TRMT2B, STX17, LRRC28, DUSP5, LYPD5, MBD1, FBXW9, SPRED3, RIMS4, ZNF382, AARS1, CNMD, DNAJA1, ZBTB45, ITFG2, GRB2, GLB1L2, DCAF12L2, ELFN2, STMN2, CAMTA2, ZNF324B, CALB2, NFE2L1, PTPRM, WIF1, KBTBD6, AHSA1, CRB3, SPAG4, ZNF213, CARM1, TSPAN7, STN1, ARHGDIG, ARHGEF9, CDHR1, DUT, TOMM5, ZNF878, VSTM5, LZTS3, YWHAB, SDR16C5, SLC12A6, BBC3, MAZ, WDR25, FBXO21, NEFH, ZSCAN2, EEF2, EPN1, REPS2, JPT1, C8orf34, LHB, SLC43A2, RRAGA, TRPV6, STAR, DBH, BEX5, FBXO22, BAG5, SQLE, CTU2, GSG1, CKMT1A, NYNRIN, ACY3, MASTL, IGHMBP2, MLLT3, TESMIN, ACOT9, DLGAP4, LRRC4B, KBTBD4, SEC23B, RAB14, MFHAS1, KRT86, GOLGA2, GPHN, TMEM25, SPINT2, ZNF222, CCDC91, SHC3, JOSD1, GUCY1A2, RTN4RL1, NOVA2, POLR3A, SPRYD4, MOAP1, RBM20, SLC7A8, ACTR3B, PEAK1, INO80C, NELL2, PTGIS, EIF3C, POLE, PLPPR1, LRRC57, NOPCHAP1, BRSK2, TMEM63C, GAREM1, RNF215, DMWD, GNAZ, MRPS16, TUBA8, NETO1, TOMM34, DNAJC5, STIP1, C19orf73, CACNA1G, AP3M2, EPB41L3, CLEC16A, ZNF843, SLC38A8, C15orf61, MPP1, DNM1L, SNAPC2, NR4A1
Column: elife-70779-fig8-data2.xlsx-Raw_enrichment_results-Unnamed_106
Caption: of the adjusted p-value of each term. See also Figure 8—source data 1 and **Figure 8—source data 2**  Enrichment results of the genes in the consensus module (colored ‘turquoise’)

Genes (392): MAP1S, KBTBD7, KCNH6, C2CD4C, RPA1, CDH2, PPP3CB, PANK2, CAMSAP1, GALR2, CDT1, SEPTIN3, PTGR3, VLDLR, CHUK, ZNF134, RCN1, BRSK1, NANS, GALC, GNB5, FAABTP, BBIP1, VPS53, CBFA2T3, BBS4, UBASH3B, BCR, AACS, FBXW8, RRAGA, TOR1A, LGI1, CD274, PRSS55, ABCA3, MCAT, UBE2I, YEATS4, BMP4, TMEM117, NPTXR, YBX2, FRMPD1, CRHR1, TBC1D25, MMD, ISM1, SCRT2, CKS2, SLC12A6, FBXL15, VPS37A, ARMCX1, AP1B1, TIMM10B, DCC, CIT, CA10, ARG2, WDR44, ZNF563, RANGRF, SYS1, OGDHL, AKAP8, SRPRA, TUB, TMLHE, PIGT, NRG4, CELF6, NACC1, FBXO34, HNRNPL, BEX1, ACTR6, ZNF592, DDRGK1, GAL, AMER1, TNFRSF11A, ERCC2, PGAP6, ST8SIA1, RPTOR, RBBP9, ERICH5, VAC14, KRT17, PPP1R13B, EIF5AL1, INTS5, KPNB1, PAK1, MTRFR, GALNT9, LINGO1, PDXK, TMEM74B, ALKBH8, CYP2E1, ZNF324, SRC, RYR1, SEMA6B, PRR36, PPFIA3, ALG1, ZNHIT2, XKR9, IGFBP6, ESRP2, HAUS2, RNMT, BAAT, NAT16, PENK, FNDC3A, SLK, ALKBH1, EIF2S1, CSNK1G1, RBM20, FBXO33, MOAP1, GPN3, MROH1, FAM131B, SLC17A7, UBE2W, NTN4, COL27A1, DENR, DTX1, STT3A, LRRC4B, UBR7, ELAVL1, SYBU, ANK1, TMEM184B, KIAA1549, CLTCL1, TTLL12, PLEKHA1, PHYHIPL, RHBDL1, HRK, CKAP2, ZNF223, TPCN2, MAST3, CCSER2, C17orf100, ATXN7L3, TMEM65, KPTN, PALM3, GABRB3, HS3ST2, ZNF512B, AQP3, SENP3, CLP1, UBE2L3, RBP5, AFG2B, TMEFF1, SLC37A4, C12orf75, LCN15, PRDM4, QTGAL, TNPO2, JAG2, BCAT1, GNA11, LBHD1, IDH3A, BCAS4, SPRYD3, SULT1A4, ZCCHC3, TIGAR, ADAD2, SPATS2, ACAD8, SULF2, HCN4, ITIH2, BCL11B, RAB12, DHRS11, COG1, SCML2, SLC9A5, SLC39A6, C19orf73, ARHGAP35, ZNF33A, FAM168A, MBD2, DLK1, AQP11, SPNS2, SPIDR, DAB2IP, KCNS1, MSL3, NT5DC3, BTRC, TOM1L2, PGAP3, DNASE1L1, TUBGCP2, TVP23A, DPAGT1, NLRC3, KCND1, GSS, AKAIN1, TMTC1, PANX1, FSCN2, LETMD1, GLS2, UBFD1, CDK16, PPP5C, KLHL9, TRUB2, SLC9A7, LMO7, FAHD1, FHOD3, SLC27A4, XPOT, PDXP, VPS35, WASHC5, KIRREL3, FRMPD4, NF2, DGAT2, SGSM2, XKR7, ZFP37, SACK1G, UBE3B, MAP2K5, ARHGAP28, SYAP1, DPF1, MLLT3, TMSB15A, SHANK1, IPO5, CHODL, ERCC6, ANKLE2, EIF4G2, USP11, RUNDC3B, RMI2, DNM1L, SPOCK2, MBD1, KCNK4, DAAM1, MAP1A, MCOLN1, GNAL, CRIP2, MEIS2, MARCHF9, RNF41, TGFBR3L, OBI1, CTSD, TMEM35A, AR, GMPR2, PCDH8, ANKRD26, KLK10, ZNF222, IQSEC3, ZNF540, ZNF668, FAM86B1, ALDH1A2, INSC, RHOV, SLC35F4, RELCH, AP2A1, CST6, SDCBP, GRIN2D, NCS1, SLC24A3, BAG4, PNPLA7, ZNF667, MGRN1, PPP1R3E, PRMT1, PANX2, HYOU1, ATP6AP2, HSDL1, MOB2, DUOX2, FAM180B, USP20, USP5, EXOC6, SLC35F2, AMFR, POLR3A, UBE2Z, ZNF675, SNPH, ZNF287, SEC14L4, CRYGN, SMIM17, OR1F1, IL34, ECPAS, CS, CDIPT, ZC3HAV1L, NGB, ATP6V0D1, DPP6, NRIP2, IGHMBP2, DBNDD1, EVPL, YARS2, STRN4, GRIN2B, CDS2, INSYN2A, HEY1, USP10, PNMA8A, MAP3K14, GPRIN2, SMARCA4, G6PD, BEGAIN, TAOK3, DLGAP4, COCH, ACTR5, CATSPERG, ARHGAP36, PCDH20, CTIF, ASXL3, BRD3OS, MAPK8, GABRQ, TCEAL1, ZFP90, CDC25B, ATG13, TP53I11, LYSMD4, RAB18, UQCC1, GPR176, CORO1C, NXPH4, SNAP25, SLC38A1, SEZ6, PSMD7, BMERB1, THOC5, GFRA1, KSR2, PKP2, DKK1, ZBTB7A, LURAP1L, INVS, LOC102724594, COPS2
Column: elife-70779-fig8-data2.xlsx-Raw_enrichment_results-Unnamed_107
Caption: of the adjusted p-value of each term. See also Figure 8—source data 1 and **Figure 8—source data 2**  Enrichment results of the genes in the consensus module (colored ‘turquoise’)

Genes (391): PHOSPHO1, IDH3A, SPRY3, C2CD5, GAL3ST3, COL26A1, CYP46A1, FLCN, PRSS36, NCS1, MBD2, TCP11L1, APP, NRXN3, ALKBH5, SBNO1, SHANK3, TMEM132C, BAIAP3, CAMK2G, TGFBR3L, TEDC1, CATSPERG, CBX6, CCNF, HSPA8, MYG1, GPRASP1, RAB11FIP3, NIPSNAP1, DRICH1, ZNF681, AP3M2, CSMD3, MTMR7, HSP90B1, BSPRY, POLR1G, CDKN2A, ZNF223, CPT1C, ATP2B3, LRFN1, EYA1, KCNV2, ZNF772, CSTPP1, RHNO1, GPR83, LMTK3, USP10, ADNP, CCDC183, NEURL4, ESCO1, STRN3, VPS18, NUDT14, PDHA1, RAB9B, PLPPR1, LRRC36, ASGR1, DNAL4, ALOX15, ORC6, ZFP28, KCNC3, WSCD2, HCN4, LBHD1, WNT11, BPNT2, SEC23B, CCDC6, LETM2, PNMA8C, TRIB1, GRIPAP1, RFC5, USP7, COL2A1, WDR24, MAPRE2, CSRNP2, YARS2, FBXW9, EIF5AL1, GABRA5, ZNF335, MICU1, LHX6, ZMYND19, NRSN2, PGRMC1, RSPO4, DOC2B, POLE, MCM4, CDH3, FGF8, ESRRA, IMPA1, ABCC1, RBP4, SLC27A4, SPC24, CORO2A, MPPED1, ASS1, PVR, ELMOD1, USP11, IER2, SLC7A6, CELF4, ZNF154, MASTL, SHOC2, GNB1L, GLCE, SIRPA, ARMH4, RBM11, MTRFR, HYOU1, FOXRED1, RAB6A, NUAK1, MOCOS, SEZ6L2, FARSA, RMI2, ABAT, ALG8, WAC, DENND5B, ZDHHC21, ERC1, GCH1, MAZ, USP22, PKP2, GLE1, GATD3, KCNH3, ZBTB45, CALY, NAPB, CWF19L1, STK24, FKRP, ACTN1, NPTN, PSPC1, GIT1, GNS, ATP2A2, FRMPD4, KLLN, LMO1, SNN, GLB1L2, PHLPP2, WDR5, RORA, SLX4, TCF25, SRC, TRHDE, RTL1, PNMA8A, NEFH, RALBP1, DRP2, GEMIN4, LPCAT4, RNF215, TMEM62, CERS3, PRDM11, EPB41L3, KCNMB4, GALNT18, RUNDC3A, SLC35G1, TYW2, TM7SF3, PTGES3, PHLDA2, SP6, B4GALT6, ANXA11, CLSTN3, CALB2, USP31, DNAJA4, SPINT2, STOML1, SYT15, WIPF2, ALPK3, YPEL1, RTN4RL2, H4C16, MRM1, FAM86B2, SLC35F4, ZC4H2, SPRYD4, DACT3, HNRNPL, SOCS7, NF2, STK26, NOL6, NOP56, SVOP, FADS6, BBIP1, HTR5A, ADAD2, EXOSC3, DTWD1, SPMIP5, FAM24B, TM9SF4, SHANK1, CBFA2T3, TDRD9, WDR74, ZNF41, UNC79, IGLON5, JKAMP, ELK3, ANKRD52, ADAMTS10, DNAJC25, C11orf58, SLC30A4, NSMAF, SLITRK1, DNAAF9, FXR2, RNF157, RABGGTA, PCSK1N, ANKRD24, DUT, DDX54, ZWINT, ADCYAP1, ZDHHC5, MSC, ANKRD54, SAMD10, LRFN5, ANO4, CTXN1, SLC25A40, TIGD7, BBC3, CAMSAP3, AQP11, NELL2, FAM216A, CRHR1, NUP93, TMSB15A, VPS11, NAPA, PTPRM, CACNG3, AMDHD1, SHF, ANO1, TMEM250, HLF, EIF2AK4, EBF3, PRPS2, SYNGR3, PPP1R16B, GGN, LIPG, PGAP4, C10orf95, NDFIP2, ENO2, ZNF385C, METTL1, GALR1, C16orf95, DPH1, FERRY3, MTMR9, BAIAP2, PATE2, VAT1L, ADGRL1, ARHGDIA, LRRC37A, BICDL1, SLC35E4, SPAG4, ATP6V1G1, SYCE1, ZC3HAV1L, KCNA1, SUDS3, SCN4A, SCX, CDK16, TESMIN, OLFM4, CDH7, UBR7, TCEAL1, DOK6, CELF2, FZR1, SULT4A1, ARIH1, PANK2, MMP24OS, KIF21A, IL11, ZNF215, MPPE1, SPRED1, CASK, DIRAS2, RBBP7, TCAF1, IGFBP6, ERCC6, DHPS, PJA1, GSTO2, PIK3R2, OGDHL, ZNF519, VWA8, ST8SIA3, SLC17A7, GLOD4, SUGT1, DUSP8, BMS1, MACROD2, DDX10, GLT1D1, GFOD2, SPATA7, PARG, NNAT, AP1M1, SLC22A17, SLC24A2, KPNA3, PRDM10, C2CD2L, NIPAL2, RRP7A, PAK5, TIPE1, USP20, MNT, FBXO27, MTCL1, KCNB1, R3HDM2, PDCD7, CLEC2L, MYO5A, GDI1, TMEM229B, MADCAM1, TESC, IKBKG, NOG, LRRN4CL, CAPN1, DACH1, WFDC2, TMEM70, PRKAG2, NDEL1, RNF24, TMEM266
Column: elife-70779-fig8-data2.xlsx-Raw_enrichment_results-Unnamed_108
Caption: of the adjusted p-value of each term. See also Figure 8—source data 1 and **Figure 8—source data 2**  Enrichment results of the genes in the consensus module (colored ‘turquoise’)

Genes (397): THAP11, JPH1, TRIB1, BSCL2, DCAF10, OLFM1, FBXW9, TPK1, PPTC7, UPF2, EML1, CCNDBP1, MMD, ZNF235, TIMM8A, HDIP1, BTBD18, CARMIL3, SPTLC1, CALM3, C11orf87, TOMM40, DKC1, EPS15L1, TRMT9B, PIP4K2B, RGS9, MTMR4, GABPB1, GVQW3, PTPN20, KDM7A, TMEM132D, MZT1, SLC12A5, CARMIL2, MRM3, KRAS, HSP90AA1, ZMYM3, TFE3, SULT4A1, TRAP1, DNAJA4, GNPTAB, TLL2, CACNA1A, PRNP, GABBR2, RNF24, PNMA8A, THRSP, PRR36, DOC2A, WNT5B, CRIP2, FREM1, DUSP14, NPAS1, ZNF671, PIGQ, TUBB3, GIT2, ZNF317, NRXN2, NOS1, CBX5, SORCS3, SH3KBP1, BAAT, ATP9A, GPRASP1, CTSA, SLC35A2, TBC1D24, ENTREP2, TRIM66, CSNK2A3, FAM171A2, IGHMBP2, STAU2, PRRT2, GPRASP3, B3GAT1, PCDH20, EFNB3, GLE1, RABL6, TIMM50, KIF21A, ASTN2, SBNO1, GLT8D2, CACNA1C, TTC39B, ASXL3, FHOD3, SKA3, SSBP4, ASMTL, ABCD2, ARPP19, DDX24, EPN1, KRTAP5-7, PJA1, P2RX5, GJD2, RAD51AP1, CLEC2L, C10orf88, CBX7, SLC2A11, TRIM72, GPR107, EN2, TPM1, ZNF365, MCU, SACK1G, AMN1, CS, BUB1B, UPF3B, UBOX5, HMCN2, VSTM2L, SNTG1, RBBP7, DOK6, EARS2, ZNF470, UBE2D1, COPS2, FAIM2, VAPA, TM9SF2, NETO1, CNMD, ASB7, UTP23, RABGAP1, GGN, SLC35D4, LPIN2, NOS2, L1CAM, TIGD3, FANCM, PPME1, PACSIN2, WNT8B, SCRT1, ZNF610, PRPSAP1, SNAPC2, ZFAND1, BTBD3, INO80C, CHP1, KCNS2, SGSM2, AP2A1, ZFP90, PANK1, ZCCHC18, KRTAP5-1, GLT1D1, ARL2BP, FLRT2, SNN, STK35, SF3B2, HSPA12A, AKAP8, CD276, TMEM74B, ARHGDIA, ZFY, RIC8B, ZNF778, CYRIB, GRIN2D, SYT13, SRRM4, GRAMD1B, HINFP, GALNT16, MYO5B, NPTN, CILP, CFAP61, PIP5K1C, APLP2, FBXO3, ARG2, CDK17, NOP9, G6PD, NFE2L1, SLC38A1, INHBE, CRABP1, OSBP2, PTPRM, VSTM2B, NF2, DLG4, RITA1, CORO6, MYH10, RAB3D, TXNDC11, GALNT11, ZCCHC3, RAB18, KCNG2, ADRA2A, APAF1, TOP1, TRIB3, USP35, RAB12, FBXO27, SLC1A1, KIF23, MYADML2, POU6F1, ZSWIM4, WDHD1, FOSB, TCEA2, CRK, ESCO1, NEDD4L, MED9, MMP24, PFKM, RIC8A, PGAM5, PTPRR, YPEL4, KIF3B, UNC79, AMN, CDHR1, MSC, ZNF821, RNF215, PDE4C, AP3M1, NEIL2, POLRMT, TMX3, RAI2, NIPA2, PKP2, KCNC2, PDGFRL, ZKSCAN2, TCERG1L, DDX55, SHD, DRG1, CDC6, ANAPC7, TANGO6, SLITRK1, KCTD2, CFAP410, PNPLA5, AFG3L2, SLITRK5, AFG2B, PHF20, KRABD4, NLGN2, ASPG, EID2B, TBC1D30, FKRP, CCDC7, WSB2, GNG10, ADISSP, NTHL1, TINCR, PRDM12, HNRNPL, SLC68A1, NRIP1, TMEM184B, MAPK1, KCNA5, MLLT3, PPP2R1A, KPTN, SEC16A, DDX10, LRRC49, PEAK1, SIX4, ZNF41, ARK2C, DBF4, PCSK2, NPTXR, GRIN2A, MADD, IFT38, MESP1, NXPH3, RAB35, TMEM186, KCNIP2, ATF5, RNF20, RNASEH2B, ELAVL2, KCNH4, CYP1A1, WASHC2A, TSLIG3B, HS6ST2, PYGB, SPPL2C, UNKL, MAST1, AP4S1, NUP50, PHLPP2, NOP56, CACNA1B, PGAP4, KLHL42, CALR, LIAT1, CDYL2, ADAMTS5, PRKCG, SPTAN1, TIRAP, SHANK2, PLEKHA2, NOMO3, RBP5, LYSMD2, ZNF814, LRRC37A2, ELAVL1, NIPSNAP1, FAM110B, TDP1, OGDHL, BLCAP, DACT1, MINK1, GNG13, SPIDR, PRSS3, SPRED3, SEL1L, ELK1, TSPAN9, NCR3LG1, DGKH, HYLS1, FBXO31, GLS2, ATP23, SESN3, RNF128, SHOC2, MEAK7, CHRM1, ARVCF, TM9SF3, ACOT8, ZNF618, HCN4, ORAI2, SPRN, GSE1, RET, RIC3, B4GALT5, ASPDH, FBXL16, SLC2A14, H2AJ, ST8SIA3, CARS1, SCAF1, DPAGT1, COL5A1, CA8, SDR9C7
Column: elife-70779-fig8-data2.xlsx-Raw_enrichment_results-Unnamed_109
Caption: of the adjusted p-value of each term. See also Figure 8—source data 1 and **Figure 8—source data 2**  Enrichment results of the genes in the consensus module (colored ‘turquoise’)

Genes (391): PNPLA3, PCDH8, SPAG4, OLFM1, THAP10, MATK, USP25, GGA3, SLC39A9, RTBDN, RNF20, ZNF843, ZC3H7A, ZNF28, TXNRD1, MTCL1, ZDHHC21, ZSWIM3, DRG1, KLHL9, MAFG, OSBPL8, CELF1, SPRYD4, SYNGR1, ALDOB, ADAMTS8, TTC7B, HNRNPL, CAMKK1, PARG, AKAP8, TTLL12, USP47, WIF1, RAB12, ZER1, BICD1, ZFP64, CUL2, PTGR3, RIT2, KLF5, PTPRT, PSTK, STIM1, ADAM22, SPATA2, OR7D2, EID2B, SLITRK5, CAPRIN1, GGH, POLR2A, ABTB3, DUT, STRBP, GPRASP2, SPRED3, SLC2A13, UGCG, KIRREL3, STRN4, MPP1, UBE2W, GPR176, CPLX3, EIF4ENIF1, ZFP91, CALM3, NALCN, EXOSC2, XRCC2, NAPG, DMXL2, CHRNA5, LPL, SLC25A45, SLC43A2, CACNG8, KIF21A, TM9SF3, DDX25, CLPTM1, HAS3, PARPBP, TRHDE, CCNE1, DTWD1, CCDC184, ZNRF1, KLHL1, SLC38A6, PACS1, FBXO27, ANKLE2, SLC23A2, CIT, ZNF317, SMC2, GNG3, C16orf95, SPTAN1, MYZAP, ASB2, MEIS2, KCNAB3, CD276, ABCG4, MEIOC, CBX7, SIRT3, KIF12, CTXN1, STS, TNFRSF11A, RAB40C, WAC, C11orf87, RTF1, FBXO34, TANGO2, NETO2, PMM2, ZNF821, MAPK3, REX1BD, RASGRP1, NRSN2, DYRK1B, UBE2R2, CYRIB, CLSTN3, UBE2O, KDM8, ST8SIA5, YBX2, INSM2, SLC66A2, TBC1D25, ISM1, C14orf132, TP53RK, PHYHIPL, TUBGCP5, USP11, PXDNL, MARS1, DNAAF2, PRMT1, TRAF3, GID4, LINGO1, NAB2, TMEM106C, UBE2Z, GPN3, GALC, RASGEF1A, CTSD, SUMO3, ZNF544, SLC37A3, LBHD2, NPAS1, ZNF839, RNF41, ACTN1, ARMCX3, HTR2C, PIM2, SORCS1, UBXN2B, HACD3, C17orf107, ZNF233, ZSWIM4, REPS2, PNPLA5, TMEM132D, ARHGAP20, VPS53, CRABP1, ZNF503, QPCTL, ELL, ALDH1B1, SLC2A3, KSR2, TAOK3, RERG, ATP2A2, CD27, NR4A3, FKBP4, SIRT4, LMTK3, NSF, CAPN5, ATP6V0C, TAFA2, HAP1, TMEM179, CACNG5, PTPRA, TIMM22, GDAP1, PTHLH, ACSL4, TRIM32, ARMH3, RCVRN, KCNJ11, NACC1, SNAPC3, PRPS1, PDE1B, ATF7IP2, TIMM50, LOC102724594, EGR2, MED21, LRTM2, CNTN5, DIPK1B, TPCN2, NECAB2, PARD6A, TEDC1, SLC35E1, EPB41L3, ADAM9, MAPK8IP3, SLC4A8, TMOD2, CYP2E1, OXGR1, KNSTRN, ANKS1B, KCNG2, SLC35D4, NF1, FAM86B1, PKD1, SMIM17, ZNF630, PTGES3, WIZ, SOHLH1, TGFBR3L, DEF8, APAF1, C2CD2L, KCNC3, DOK6, ASAP1, UBFD1, FGF9, DCC, INSM1, IQSEC3, CNTNAP2, POLR2C, PDZD8, YWHAZ, TTC39B, ACTR1A, ISLR2, DLC1, TMEM272, NOP56, GTSE1, NLGN4Y, TTI1, FASTKD5, SPOP, CABP7, C20orf203, TMLHE, SNX16, LMO1, VTI1A, NSMCE3, RACGAP1, ADCY9, HINFP, MCM4, VMA12, TUBB8, CDH22, SEC61A2, KCNA1, SLC47A1, SPATA2L, NAPA, MAPT, NRIP3, TPSB2, DAAM1, DEGS2, ADRA2A, EDC4, LASP1, SYT15B, PPM1F, AKAP11, SYN1, SHH, RNF113A, KDM7A, CCSER2, ZSCAN1, SLC35C1, PGM2L1, RMC1, CCDC92, ASS1, SYP, ADORA2A, CCT8, NOG, NOTUM, RTL5, NRGN, RASGRP2, HERC1, ASAH2B, BBC3, EIF1AX, VSTM2L, FGF22, NCS1, ECD, RAD21, TUSC1, HIF1AN, XKR7, ZNF468, SLC39A4, RTN3, PLBD2, CEP76, CDIPT, IGLON5, RIMBP2, AJM1, SLC39A6, KRTAP5-7, MLX, TBC1D3L, DSN1, DNASE1L1, CUX2, ALKBH4, GDPGP1, FSD1, NR2E3, PPM1E, BFSP1, SLIT1, SAFB, CHMP1B, CENPP, JPH3, CACNA1H, ZNF653, DCAF11, PRMT8, FARSA, TUBGCP4, CSNK2A1, PAFAH1B1, NARS2, DPYSL4, KIF20B, ARHGDIG, USP10, ALG8, KRTAP5-9, SLC35E4, CLP1, CDC25B, UBE2I, RTL8B, ZNF473, CDKL5, SNPH, INSYN1, ZMYM3, STAU2, NYNRIN
Column: elife-70779-fig8-data2.xlsx-Raw_enrichment_results-Unnamed_110
Caption: of the adjusted p-value of each term. See also Figure 8—source data 1 and **Figure 8—source data 2**  Enrichment results of the genes in the consensus module (colored ‘turquoise’)

Genes (389): BMAL2, SPRY3, UBE2W, BCAS4, GEMIN4, AP2A1, SUSD1, VAPA, FBXO31, CBLN2, DKK3, TRPC5, CACNG1, KCNG2, IGFBPL1, CCNY, ZNF41, ESYT1, ZNF74, ELK1, DUS1L, PPTC7, OPCML, ITPKA, TBC1D13, MAP4K2, ADAMTS10, SYT1, LMO7, RAB12, FAM86B2, STIM1, GMPR2, RHBDL3, ATP6AP1, MPHOSPH8, TMEM70, SNAPC3, BEGAIN, KCNMA1, SEZ6L2, AMN, SCAF1, LASP1NB, IDH3A, RAB39B, MBD2, PLAA, PHOSPHO1, SPRED1, RAD23A, NXPH4, KIAA0513, SDCBP, UBAP2, TENM4, POLD3, RALYL, RBFA, COPS2, GALNT16, KLHDC4, ALG12, MGAT3, CAMTA2, PAK1, RSL1D1, BAHD1, PTPRO, MAP1LC3A, GPR179, C1GALT1C1, NLGN2, TMTC1, GNAZ, RNF26, PDPK1, PPP1R37, BAIAP3, ENOX1, CCDC177, ZNF559-ZNF177, MEIS3, CSTF2T, FANCA, RIMBP2, FJX1, SYNGR3, RHBDL1, KLHL34, UNC119, SMG8, SYNDIG1, IER2, SRSF6, KBTBD4, FIBCD1, GRIN3A, ATXN7L3B, OPRK1, RBM12, NRSN2, PSMD7, SCN8A, CEP170B, SENP3, KIF5A, SLC27A2, SDR9C7, DENND1A, EIF4ENIF1, TP53AIP1, HRK, MBOAT7, SPINDOC, CHRNA5, PCSK1N, ZNF229, PSMC4, HMCN2, RILP, GOLGA8H, PGAP4, FRAT2, TRIM66, OTUB2, LRWD1, TMOD2, POLR3F, TDP1, RMC1, HSP90B1, RAP2A, KLC2, KLF5, GSKIP, CACUL1, BICDL1, LCN15, MPPE1, MTHFD1, INSYN1, SNCG, CCR10, PGAP6, ZMYND11, SHROOM2, ADARB1, SUGT1, ZNF521, HSDL1, XPNPEP1, CPT1C, BRINP1, CDS2, SIK2, TAOK3, STK32C, DGKE, SH3GL2, STOML1, NDN, TVP23B, FGF14, CNTN1, FASTKD5, ANKEF1, RPH3A, SNN, FTSJ1, BHLHE22, ADNP2, OR7D2, DNMT3B, EXT1, CYGB, HSD11B1L, PRDM12, RTL6, PKNOX2, PPP1R16B, TTC9C, TTC39B, KLHDC2, BLCAP, TMEM38A, EFR3A, CUL1, BRMS1L, YARS2, ARHGAP35, C12orf75, CYP1A1, KCNT1, OSBP2, ATRNL1, FAM110A, EXOSC6, RRM1, STEAP1, SEMA4G, CSNK1D, ADAM32, FSIP1, PALM3, FAM216A, CDKN2A, TRPC6, SLC32A1, ARHGAP20, DISP2, TMSB15A, TIAM1, AFG3L2, STX17, GPN3, THAP11, WNK2, ASPDH, KRABD5, LEO1, SULT4A1, MAGEL2, GRB2, SH3KBP1, LONP2, MMP17, HS6ST3, VAMP1, RPS6KA5, ERC1, ZER1, KCNB1, FAM90A1, JKAMP, DOK4, SNAPC2, ABCC8, KIFC2, RPH3AL, SETBP1, PPM1H, ASIC1, CRK, ESRP2, UBE2I, TAL2, SYCE1, FAM117A, ZC2HC1A, CHST15, NRIP2, ZNF468, SLC2A14, RNF215, SOHLH1, GAS7, COL27A1, ZNF329, USP7, SPATA7, KANSL2, HDHD2, PANK2, NHS, RTL9, NONO, GLS2, FERRY3, CSNK1G1, DNAJC9, STXBP6, ZNF441, ME3, ASAP1, MKRN1, RTL8C, RALBP1, AKAP10, DAAM1, PRDM4, SFXN2, ZNF706, UPB1, ZDHHC5, CITED1, GATC, GPRASP3, C8orf48, PISD, SRRM4, RAP1GAP2, LZTS3, SNTG1, CACNA1C, MAP2K1, NCAM2, ZNF546, CRTC1, ALDH1A2, ARL17A, TRAF3, AP1M1, DBF4B, ABCD2, SCYL1, DKK1, CDK8, SCARB1, TMEM59L, CCDC86, ULK3, CORO7, NRBF2, CYP24A1, PALM, TP53BP1, ABCG4, PRR14L, CRY2, ACTR3B, MPND, ANO1, CD226, COL2A1, HTR7, TMEM143, HPS6, SLC37A3, CDC123, TP53RK, WNT3, MOCOS, VTI1A, PARVB, ANKRD27, SEH1L, RAB26, TRIB3, ZNF239, SLIT1, KRTAP5-8, SUDS3, GNAL, OLFM4, IPO7, DYRK1B, MACROD2, ADAT1, ATP6V1B2, LMBR1, WASHC2A, CCDC6, ZNF689, PDE2A, YEATS4, BLTP3B, EIF5, PGRMC1, CDON, BBC3, NUDT10, NR2E3, LRRK2, MYADM, PSMD13, SPRYD4, MAPK8, OTUD5, SENP8, BOLA2, NRIP1, TIMM50, CHP2, CHTF8, DMWD, RYR1, EEF2, NPIPA9, ACLY, ZNF610, PEG3, FKBP1A, UNC45A, CDH7, CHRNA3, ATP2A3, FBXW5, ALOX12B
Column: elife-70779-fig8-data2.xlsx-Raw_enrichment_results-Unnamed_111
Caption: of the adjusted p-value of each term. See also Figure 8—source data 1 and **Figure 8—source data 2**  Enrichment results of the genes in the consensus module (colored ‘turquoise’)

Genes (391): PPIP5K1, TDRD12, M6PR, C17orf75, PTGIS, NETO1, ANKRD52, PUS1, KCNMB4, DLK1, PWWP2B, KLHL42, UBXN6, CASKIN1, CTIF, ATP6V1H, NAPG, STMN2, CYP1A1, KCNC1, N4BP1, RIMS4, ARSL, NAB2, CSNK2A1, IFFO1, FHOD3, OXGR1, SCARF2, ZNF562, EFR3A, ZNF180, DOK6, AQP11, CYP7B1, R3HDM2, OAT, XIAP, ZFY, SLC8A2, PCDH8, SNRPN, PPP3CB, SPIRE2, ZNF563, ZFP91, TG, DDRGK1, GRIPAP1, ERCC6, PPTC7, CNIH2, IER2, PIP4K2C, PYGB, NLRP2, SIRT3, GTSE1, TMEM74B, CORO1C, ASB8, JPH3, POMT1, SLC35E1, MAPK6, SLC7A6, NDFIP2, ENTPD6, ZMAT4, HUNK, JKAMP, EPOP, TTC39C, PISD, PIGS, WASHC2C, SH3GL2, DYM, NRIP3, NECAB3, FAM219B, ZNF749, SMC2, VAT1L, ZNF317, LRRN4, SHC2, CRTC1, CA13, ITGA3, CNNM2, EID2B, CEP76, DOK5, HAPSTR1, CNTNAP3, LIAT1, CACNA1H, VCPKMT, UNC119B, SHFL, SUGP2, LRRC4B, GNAL, FAM120A, FAM216A, GNS, PLD3, KCNB1, PPP5C, UBE2G1, FBXW8, TOP1, RPS6KA5, RASGRP1, VAPA, SMIM10L2B, ADAD2, EVPL, KPTN, CUX2, OTUD7A, NCALD, FBXW2, CHIC1, ZNF248, PNPLA3, KATNB1, RRM1, FHIP1B, GFRA2, SHANK2, CTXN1, ST3GAL2, PHF20, TBC1D25, GPRASP3, GLT8D2, SLC8A3, HNRNPL, ZNF385C, DOLK, DNAJA4, UBAP1, MMP17, RTN1, ASAH2B, MARK2, EDC4, SSTR2, SERP2, SRPRA, UNKL, MAP2K4, NUDT11, RAD23B, KCTD1, TMEM250, SGSM1, ZG16B, BCAT1, EIF3A, CLCN7, SUDS3, SLC35E4, RRAGA, MAL2, ISM1, ZNF786, RAD51AP1, USP25, RNF24, CAMK1D, FGF9, CNTN1, TMX3, DYRK1B, LTK, GGT7, NNAT, DEPDC5, ACTR6, GRIN2D, SEC23B, PTCHD1, VRK1, CRK, CLCN4, ZNF267, ELAVL2, OPRK1, SNAPC3, FIGNL2, ADNP, ZBTB7A, ASS1, CFAP119, PPHLN1, MAP3K10, JMJD6, PTGES3, OCEL1, WNT5B, NSMAF, CD82, C2CD4C, YPEL2, TRMT61A, LZTS3, BIRC2, EIF2AK4, ZNF365, DLC1, EPS15L1, BAHD1, ARHGAP32, TMEM97, RTL6, CACNA1A, ADCK2, HEMK2, MAN1B1, RNF20, KRTAP5-9, CNTNAP1, ISLR2, ARK2N, SLC43A2, GSPT1, RASA4B, UTP4, RORA, LBHD2, UCHL3, ZNF304, ZWINT, RTTN, ZNRF1, ZNF845, NSF, PLXDC1, TUNAR, AMN1, RPA1, BRI3BP, RTL5, RAB35, AHNAK2, KLLN, IPO5, NXPH3, SCARB1, DCLRE1A, MEIS3, SIK2, PRKACA, AKAP10, SLC39A9, DTX1, EIF5AL1, USP2, RAB26, SMNDC1, ZNF584, JPH1, RTN4RL2, PCBP3, FXR2, STT3A, GABPB1, TXNDC11, SGCZ, ZP1, DIP2C, BLOC1S3, KCNC3, PPP2R5B, KCNC2, ATOH7, GPR12, ADSL, GALK2, KCNT1, PRMT1, TTC7B, CSNK1D, ST8SIA3, SLC35G6, MIEF1, PRKCG, NOLC1, DNAJA1, LONP1, MAZ, TOM1, SMARCD1, INIP, DCX, TGM1, GSE1, CDIP1, TRIB3, CACNB3, LHX2, UBE3C, PRKCB, CCDC32, CELF6, SULF2, TEX30, RABL6, RHNO1, RPP25, TCEAL1, DPP6, MISP, DACH1, FRAT2, SLC38A6, ARHGEF17, RRP12, ADAM11, MKRN1, CNKSR2, PCSK2, INVS, PPM1E, EIF4ENIF1, ANKRD42, FDXACB1, STEAP2, SLC66A2, NUAK1, VPS26B, TMEM223, RNMT, PTPRT, GLS2, EXOSC2, GDI1, P2RX5, SLC2A3, BMAL1, RCCD1, ZFP3, MARK4, SLC35A2, HES7, AAGAB, RNF26, CHRDL2, CACNA1I, GNPTAB, SEC23A, GPR68, FOXK2, PDZD7, FKBP4, SHISA9, CTR9, MAPK8IP1, PDYN, ZBTB25, CHMP1B, ATF5, NKRF, SRRM4, CIT, KIF11, ATP6V1G1, RASGRF1, ELK1, BBC3, PSMC4, CHORDC1, PIANP, PGRMC1, KCTD13, RAI2, FOXH1, RAB11FIP3, CTU2, SNX32, PKP2, PIF1, PKP3, LIN7A, ZNF610, GFRA1, SRP54, RPRML
Column: elife-70779-fig8-data2.xlsx-Raw_enrichment_results-Unnamed_112
Caption: of the adjusted p-value of each term. See also Figure 8—source data 1 and **Figure 8—source data 2**  Enrichment results of the genes in the consensus module (colored ‘turquoise’)

Genes (391): LMTK3, GRK5, TXNRD1, MOCS3, PPTC7, GPR176, AKAP5, ABHD12B, XK, PSMC4, AACS, RTL1, MAP1LC3A, NDUFA9, FKBP1A, CACNG7, PIM2, ASPDH, PRMT7, FBXO22, DOC2A, TOM1, TBCD, TK1, RILP, SCML2, CDYL2, CACNB1, ZNF132, NAB2, CDC50B, XKR4, CPLX3, RPP25, ZNF169, KITLG, FAM168A, OSBPL8, KPNB1, BCL2L10, CAMK2G, SVOP, ZNF519, PRPF19, MAPK8IP3, GAREM1, KIF21A, EGR2, FBXO27, MED26, ACSL4, FAM110A, ZFP1, HSPA12A, FAAP24, UBE2D1, RAD23B, NPM2, SLC35D4, DTWD1, CAMKK1, RTL6, OGDHL, PDK2, CDCA5, GPRIN2, DNM1L, CDK5R1, TMEM268, ANO4, ATP6V1H, MYBBP1A, SPTBN4, JAG2, AP5S1, TMEM117, INSM1, LENG9, GDE1, PTPRT, CCDC3, RBBP9, EXOC6, SAMD14, SCAI, DEPDC5, FOXJ2, ZSWIM4, TSPAN18, STK24, ARK2C, XRRA1, DNAAF9, AFG3L2, C15orf61, FKBP11, CASKIN1, ZIK1, GLYR1, MAGED4B, BBS4, PRDM12, ZNF711, PTPRR, LASP1, RTN4RL1, CHRM5, ERCC2, RHOV, SLC8A2, RWDD2B, SNURF, NKX1-2, PLCB4, FBXL19, DGKZ, TUSC3, BCL11B, MCMDC2, ADRA1D, SPPL3, IPO5, KRAS, BABAM1, ICAM5, PLEKHD1, CKMT1B, BRAF, TUSC1, PLPPR3, FLYWCH1, UBE2I, MIS18A, GDAP1, OSBP2, DAB2IP, SLITRK1, RIC8B, PIGQ, VSTM5, GRK3, TMEFF1, MFSD11, ZNF286A, PTHLH, OLFM4, CACNG3, TSPAN9, ATRNL1, ARMC6, ITFG2, PRKCG, LARP4B, ZNF425, PSMD13, CCDC120, KLF5, ADNP, ADCK2, SLC38A6, ZNF559-ZNF177, JPH3, TP53TG3D, MGRN1, PRICKLE1, CCDC88C, BRAP, PRC1, EIF4G2, ESCO1, APP, SHC2, PTMS, GTPBP10, AQP3, VSTM2L, TTC9B, SH3GL2, CSNK2A1, DLGAP4, PITPNM3, PANK1, XKR7, AQP7, EFNB2, EXOC3L2, DDRGK1, RAB40B, COG1, DCAF12L2, USB1, PTGES3, USP22, STK35, ESRP2, ZP1, PTGIS, TEF, ARHGEF25, SFXN3, CA8, VRK1, DNAJB6, YWHAB, TBC1D30, RTN3, UNC119, TBC1D22A, RDH13, PYGB, GRIN1, CHRM1, EFNB3, TMED3, PI15, MEAK7, HTR5A, SYTL2, ST3GAL1, CREB3L3, PDGFD, WDR13, SEC16A, VAMP2, ULK1, SPRYD4, CPAP, HEY1, INPP5A, SHISA9, PRRT2, GABARAPL1, CCN3, CAMSAP1, UNC119B, SLC25A17, CYP1A1, PI4KA, ZNF25, RBFA, GALR2, HCCS, WWP1, ARSF, PGAM5, INA, AKAP8, SERGEF, CBLN2, AJM1, ZC3H7A, NEDD4L, BFSP1, NOB1, LMO7, LRRC56, PTGES3L, HECTD4, YPEL4, ATP6V0A1, B4GAT1, RBM12, RNF121, PNMA8A, ZNF317, INHBE, MLLT3, NKRF, CBLN1, NUTM2B, PPHLN1, DYM, POLR2A, COL6A1, UPK3BL1, MED6, AURKA, RASD2, RITA1, TSPAN7, SUGP2, SLC1A6, BTBD10, USP12, AP2A1, IPO7, EXOSC1, BAG5, RABGGTA, RPS6KA5, FHIP1B, DISP2, ALDOC, APBB1, CSRNP2, DRD2, PSPN, TCF25, PPP1R12C, MAP3K10, MADCAM1, APPBP2, CADM1, NKX6-3, THYN1, MYO5B, ALG8, BRI3BP, ZNF749, DHPS, TOMM40, PPP1R13B, TMOD2, APLP2, RAPGEF1, SLC43A2, CLCN7, MLST8, PARPBP, WNT3, ZNF546, BSPRY, RRAGA, RRP12, AZIN1, NIPSNAP3B, C8orf48, SLC25A16, AFF2, TPM1, PTPA, FBXL14, CDT1, BICDL1, NR4A1, ARIH1, YWHAH, PDHA1, RLIM, PARN, C11orf68, INSM2, VPS53, TESC, KCNQ3, TRIM37, ANKRD34C, SEMA6B, FTSJ1, CRABP1, FBXO33, RCOR2, USP2, ZNF33B, UPF3B, CCDC184, NXPH4, DUSP5, ZCCHC18, CIT, ABITRAM, SYT3, KPTN, SUCLA2, KCNC3, ELOVL3, CSTF2T, NAPA, ZNF521, ARID3C, EIF5, RPAP1, HYLS1, TBCEL, DOK6, TVP23A, KIRREL3, MCHR1, NAPG, POMT1, SLC66A2, SRSF6, PPP1R16A, EFTUD2, PALM3, UBL4A, RAD51, IL34, MTFMT, TRPC5, SIN3B
Column: elife-70779-fig8-data2.xlsx-Raw_enrichment_results-Unnamed_113
Caption: of the adjusted p-value of each term. See also Figure 8—source data 1 and **Figure 8—source data 2**  Enrichment results of the genes in the consensus module (colored ‘turquoise’)

Genes (385): STK35, FBXW5, SEZ6L, ESCO1, TECTA, ZNF33A, PAK3, NUDT15, PARP11, CHRM4, PRICKLE1, TM9SF2, DOK5, DKK1, GNPTAB, TTC9, HECTD4, GLS2, PRKACA, RASD2, ADNP2, NUTM2E, ZKSCAN2, PKMYT1, PLPPR1, SHFL, SLC2A13, TTC9B, TK1, TMEM255A, RAD23B, MED21, KSR2, SDR16C5, TMEM250, NLE1, MOV10L1, PARG, SLC29A2, KCTD1, TFAM, SYNGR3, ZNF671, ARNT2, NT5DC3, GSPT1, FLOT2, CYP46A1, BBS4, LDHC, PRNP, HTR7, TMEM178B, TG, ASPHD2, ZNG1F, CACNG8, SLC33A2, SLC27A2, RBFOX2, TP53I11, RPA1, CST6, MSANTD4, MARK4, LPCAT4, CLVS1, ZNF618, HSPA5, SPPL3, RPUSD2, NAGPA, CLCN7, NOL4, RASGRF1, BCL11B, OSGIN2, GLOD4, FAABTP, CDH3, MMP15, TYW2, RFPL2, CALM3, BORCS5, LHX6, NUDT14, MAP2K5, SLC7A6, ZC2HC1A, EXOSC2, LIPG, CENPN, TMEM132B, KCNC3, MLST8, POU6F1, CLPTM1, AKAP8, ATOH7, ARL4D, ACAD8, GALNT18, NOS2, TP53AIP1, PDZD8, FAM156A, EIF4G2, TMEM117, ADGRA1, ST8SIA5, DDX21, NDRG3, SH3KBP1, SYNDIG1, ALOX12B, B4GALNT1, GCHFR, ASPG, TTC39C, CDC50B, VPS35, CACNB1, SNAP29, ANKRD24, GLRA2, ZNF287, CKMT1A, DDX25, SLC25A42, XKR9, MDGA2, ADAMTS5, RAB6A, PLAA, FADS6, TMEM74B, CUX2, TRIM9, RNF157, FAM222B, NRG4, GNB5, ATP2B1, ZFAT, EXOSC6, WDR37, ARMC6, LNX2, DIPK1B, RBM20, RPRML, ZPR1, RRAGA, GPHN, LMO7, ITPKA, DDA1, GALT, EN2, MED31, GNAL, TOM1, PUS1, PHLPP2, SSTR1, RNF208, ARF3, ATP8A2, G6PD, CEP76, PNMA6A, ZNF398, TMTC1, XKR4, WIF1, DISP2, TIMM8A, MOAP1, KLHL13, ANK1, KLHDC4, CLEC16A, KLHL9, LRRC4B, P3H3, NOP9, TSPAN7, ULK3, ZNF324B, CYP26A1, HERC1, AZU1, NETO1, PRIM1, UBE3B, ATP2A3, NOMO1, RBFA, NLGN4X, GPR68, LMNTD2, ERCC6L2, DRG1, ZNF549, CHORDC1, ZFTA, REXO5, MINK1, URB1, ST8SIA2, LRFN1, SEZ6L2, HCN4, QTGAL, BRAF, C1GALT1C1, FXR2, LMAN1L, USP35, ABTB3, PLD3, PKP3, LRP3, TINCR, DCC, MICU3, STAC2, KANSL2, CERK, PDCD7, SAMD14, SPATA2, TMEM38A, AP3M1, TOMM34, FBXO22, PRSS3, CLDN12, KCNG1, RTL9, MTHFD1, SYT5, CDKL5, PTGES3L, ZDHHC5, RAB40C, ATRX, OCRL, SLITRK5, TTI1, NECAP1, NUMBL, ARPP19, CTIF, MPHOSPH8, NXPH4, MAP3K10, TMEM245, ZNF106, TUBB3, L3MBTL1, EID3, ACBD4, FGF17, SULT2B1, SGCZ, SRSF6, KLK7, PFAS, INPP5F, BRSK1, ABRAXAS2, PALM, MMS19, CCKBR, ATRN, TDRD9, VPS26B, GBF1, MAPK8IP3, ABITRAM, NAPA, CRB3, TIAM1, SEC23B, ENTREP2, PCNT, PPP1R9B, MAGIX, XKR7, SETX, VPS51, POLR2J2, PANX2, NALF1, PCDH20, OCEL1, HEATR3, CACNA1C, GFRA1, COPB1, SLC9A7, SYT15, RAB35, DDX54, OTUD5, YARS2, HSP90AA1, GGT7, RNF152, RDH13, PDCD11, MBOAT7, NELL2, STIP1, ASB6, PLBD2, SLC35A2, R3HDM2, PANX1, RAPGEF1, AACS, TLCD3B, BMS1, KAZALD1, TRIP11, FAHD1, SYT1, EPS15L1, LAMP5, SREBF2, THY1, PGP, GLYR1, HPX, EPB41L1, CSTF1, FBXW9, RILP, PANK2, ZNF778, PDE2A, SLC24A3, MARS1, NOP56, C11orf71, GRIN2D, KIAA0513, RMC1, SEH1L, KRT8, NRIP2, AQP3, BICDL1, SLC8A3, GALNT8, PTPRN2, TM9SF4, HCN2, TIMP2, MLLT3, TMED3, ZNF559-ZNF177, KLHL35, GABRB3, PDE4A, MYCBP2, STX1B, POLR1G, CDYL2, TMEM132A, OPTN, SGSM2, CAMKK2, IMPA1, YPEL2, ACE, TRMT61A, ASTN2, PARN, GARIN5A, ATP6V1C1, ST13, NFE2L1
Column: elife-70779-fig8-data2.xlsx-Raw_enrichment_results-Unnamed_114
Caption: of the adjusted p-value of each term. See also Figure 8—source data 1 and **Figure 8—source data 2**  Enrichment results of the genes in the consensus module (colored ‘turquoise’)

Paper: PMC9005191 (part 13 of 167)
